Source: Rummagene, which extracts columns of genes from supplementary tables. Genes are given as human symbols even where the study used another organism, and not in the table's order.

Genes (5): CD36 GP2 GP5 GP6 GTPBP1
Column: 12885_2024_13303_MOESM1_ESM.docx-0-Unnamed_0

Paper: PMC11662514
